Paper: PMC4236423 (part 1 of 2)
Source: Rummagene, which extracts columns of genes from supplementary tables. Genes are given as human symbols even where the study used another organism, and not in the table's order.

Column: 13041_2014_83_MOESM8_ESM.xls-STRING-Supp_Table_7_Protein-protein_interactions_for_the_common_proteome_detected_in_Gpe_Gpi_CN_y_putamen_using_the_STRING_software
Genes (257): ACAA2, ACAT1, ACO1, ACOT7, ACSS1, ACTN1, ACTR1A, ACYP2, ADCY5, ADH5, AHNAK, AHSA1, AK3, AK4, AK5, AKR1A1, AKR1B1, ALDH1A1, ALDH2, ALDH4A1, ALDH5A1, ALDH6A1, ALDH7A1, ALDH9A1, ALDOA, AMPH, ANXA1, ANXA5, ANXA6, APOE, ARHGAP1, ARHGDIA, ARPC1A, ARPC2, ASPA, ATP1A2, ATP1B1, ATP5F1A, ATP5F1B, ATP5F1C, ATP5F1D, ATP5ME, ATP5PD, ATP5PO, ATP6V1B2, ATP6V1D, ATP6V1E1, ATP6V1F, ATP6V1H, AUH, BCKDHB, BDH1, BDH2, BLVRA, CA2, CALB1, CAND1, CAPN1, CBR1, CCT5, CKB, CKMT1B, CLTB, CMPK1, COPS4, COX4I1, COXFA4, CS, CSTB, DBN1, DBT, DCTN2, DCXR, DDB1, DLAT, DLST, DNAJC5, DPYSL2, DPYSL4, DUSP3, DYNC1H1, DYNC1LI2, ECHS1, EEF2, ENO1, ENO2, ESD, ETFA, FASN, FBXO2, FGG, FH, FSCN1, FTH1, GAD2, GAPDH, GCLC, GDI2, GFAP, GLS, GLUL, GNAI1, GNAI2, GNAO1, GNB1, GNB2, GNG7, GOT1, GOT2, GRHPR, GSTM1, GSTO1, GSTP1, HIBADH, HIBCH, HINT1, HNRNPA2B1, HP, HSD17B4, HSP90AB1, HSP90B1, HSPA4, HSPA5, HSPA8, HSPA9, HSPB1, IDH3A, IDH3B, ILF2, IMPA1, INA, IPO7, KPNB1, LAP3, LDHA, LGALS1, MAP1B, MAP2, MAP2K2, MAPK3, MARCKS, MAT2A, MCCC1, MCCC2, MDH2, ME3, MSN, MYL12A, MYL6, MYO5A, NAPA, NARS1, NDUFA11, NDUFA13, NDUFA5, NDUFA6, NDUFA8, NDUFB10, NDUFS3, NIPSNAP2, NUDT5, OAT, OGDHL, P4HB, PAFAH1B1, PAICS, PAK1, PARK7, PC, PCBP1, PDE10A, PDK3, PDXK, PEA15, PFKP, PGAM1, PGK1, PGM1, PGM2L1, PLCB1, PLP1, PLXNA4, PNP, PPA1, PPIA, PPP1CB, PPP2R2A, PPP3CA, PPP3CB, PRDX1, PRDX6, PSAT1, PSMA2, PSMA5, PSMA7, PSMB5, PSMC2, PSMD7, PSME1, PTPRZ1, RAB10, RAB14, RAB2A, RAB3A, RAB5B, RAB7A, RANBP1, RGS14, RHOA, RHOB, RNH1, ROCK2, RTN4, RUVBL1, S100B, SAMM50, SCG2, SH3GL2, SKP1, SLC25A4, SLC25A5, SNAP25, SNCA, SOD1, SOD2, SPTBN1, STRAP, STXBP1, STXBP3, SV2B, SV2C, SYN1, SYP, SYT1, SYT2, TALDO1, TCP1, TF, TLN1, TPI1, TPT1, TUBB2A, UCHL1, UQCRC1, UQCRC2, UQCRFS1, VCP, VIM, WASF1, WDR1, YARS1, YWHAB, YWHAE, YWHAG, YWHAH, YWHAQ, YWHAZ

Column: 13041_2014_83_MOESM8_ESM.xls-STRING-Unnamed_1
Genes (244): ACAA2, ACAD8, ACAT1, ACO1, ACO2, ACSS1, ACTN4, ACTR1A, ACTR1B, ACTR3, ACYP2, ADH5, AHCY, AHSA1, AIFM1, AK4, AKR1A1, AKR1B1, ALDH2, ALDH4A1, ALDH5A1, ALDH6A1, ALDH9A1, ALDOA, AMPH, ANXA1, APOA1, APOE, ARHGAP1, ARHGDIA, ARPC1A, ARPC2, ASPA, ATP1A2, ATP1B2, ATP5F1A, ATP5F1B, ATP5F1C, ATP5F1D, ATP5ME, ATP5PD, ATP5PO, ATP6V1B2, ATP6V1D, ATP6V1E1, ATP6V1F, ATP6V1H, BASP1, BCKDHB, BDH2, BIN1, C1QBP, C3, CA2, CALB1, CAND1, CANX, CAPNS1, CCT5, CDC37, CKB, CKMT1B, CLTA, CMPK1, CNTNAP1, COPS4, CORO1A, COX4I1, COXFA4, CRYZ, CS, CTSD, DDX1, DLAT, DLST, DNAJC5, DPYSL2, DPYSL5, DUSP3, DYNC1H1, DYNC1LI2, ECH1, EEF2, ENO1, ENO2, ETFA, FAH, FASN, FKBP4, FTH1, GAD2, GAPDH, GCLC, GFAP, GLUL, GNAI1, GNAI2, GNAO1, GNAQ, GNB1, GNB2, GNB4, GNB5, GNG7, GOT1, GOT2, GSS, GSTM1, GSTO1, HIBADH, HIBCH, HINT1, HSD17B10, HSP90B1, HSPA2, HSPA4, HSPA5, HSPA8, HSPA9, HSPB1, IDH3A, IPO5, IVD, KPNB1, LAP3, LDHB, LGALS1, MAP1B, MAP2K2, MAPK1, MAPK3, MC1R, MCCC1, MCCC2, MDH2, ME3, MSN, MYH9, MYL12A, MYL6, NARS1, NCAM1, NDUFA11, NDUFA5, NDUFA6, NDUFA8, NDUFAB1, NDUFB10, NDUFS3, NEFH, NIPSNAP1, NME1, NNT, NSFL1C, NUDC, OGDHL, OMG, OXCT1, P4HB, PAFAH1B1, PAFAH1B3, PAK1, PARK7, PCBP1, PCCB, PDCD6IP, PDE10A, PDE1B, PDXP, PFKL, PFN1, PGAM1, PGD, PGK1, PGM1, PGM2L1, PHGDH, PLCB1, PLXNA4, PPIB, PPP1CB, PPP1R1B, PPP2R2A, PPP3CA, PPP3CB, PRDX1, PRDX6, PSMA2, PSMA3, PSMA5, PSMA7, PSMB5, PSMC2, PSMD7, PYGB, RAB10, RAB14, RAB27B, RAB2A, RAB3A, RAB7A, RALA, RANBP1, RHOB, ROCK2, RUVBL1, RUVBL2, S100B, SGTA, SKP1, SLC25A11, SLC25A3, SLC32A1, SNAP25, SNCA, SOD1, SPTBN1, STX1A, STX1B, STXBP3, SYN1, SYP, SYT1, TALDO1, TCP1, TF, TLN1, TNR, TOMM70, TPI1, TUBA4A, UCHL1, UQCRC1, UQCRC2, UQCRFS1, VDAC1, VIM, YARS1, YWHAB, YWHAE, YWHAG, YWHAH, YWHAQ, YWHAZ

Column: 13041_2014_83_MOESM9_ESM.xlsx-STRIATUM-Unnamed_1
Genes (76): AAK1, ACTN2, AMPD2, ANXA2, AP2M1, APBA1, ARF1, ARRB1, ATCAY, ATP5MK, BLVRB, BSN, CALR, CDC42, CDK5, COASY, CPLX2, CRKL, CTBP1, DCLK2, DCTN3, DLG3, DMXL2, ESYT1, FARP1, FMN2, FSD1, GPX1, GPX4, HBG1, HCN2, HSPB8, LIN7A, MAP4, MARK3, MINK1, MTX1, NECTIN1, NEGR1, NPTX1, PACS1, PALM, PCDH7, PDIA3, PHB2, PIN1, PRDX2, PRRT2, PSMD1, RAB12, RAB8B, RTN3, SCAI, SKIC3, SLMAP, SNPH, SNTA1, SNTB1, SNX3, SNX4, SRR, STAT1, STRN, SYNJ1, SYNPO, TNPO1, TPM1, TPM4, UBR4, UBXN6, USP9X, VPS16, VPS29, VPS4A, VTA1, WDR7

Column: 13041_2014_83_MOESM9_ESM.xlsx-STRIATUM-Unnamed_2
Genes (54): ABR, ACSL6, ANXA3, AP2A2, AP3M2, APOOL, ARF3, BCAS3, BCR, CADM2, CAP2, CD9, CHL1, COPG1, COX6C, CUL5, DIP2B, DLG2, EEA1, ERC2, GLOD4, IDH3G, ITPR1, ITSN1, LRP1, MIF, MVP, MYH10, NCAN, NDRG2, NGEF, NRCAM, PPM1E, RAB18, RAB21, RAB35, RAB3D, RAB6B, RIC8A, RUFY3, RYR2, SFPQ, SLK, STK39, STMN1, STX7, SV2A, TBCD, TMOD2, TOM1, TPM2, VAC14, VAPA, VPS53

Column: 13041_2014_83_MOESM9_ESM.xlsx-STRIATUM-Unnamed_3
Genes (152): ACAD8, ACTN4, ACYP2, ADCY5, AGAP3, AHSA1, AIFM1, ALDH2, ALDOA, ALDOC, AMPH, ANK2, ANXA5, ANXA6, AP1B1, AP2A1, AP2S1, AP3D1, APOE, APOO, ARF4, ATAD1, ATP5ME, ATP5MG, ATP5PD, BASP1, BIN1, C1QBP, CADM4, CBR1, CD47, CISD1, CKAP5, CMC1, CNTN1, COTL1, COX5A, CPNE5, CRYM, CYB5B, DBNL, DCLK1, DPP6, EFHD2, EHD3, FKBP4, FN3K, FXYD6, G6PD, GANAB, GFAP, GNA13, GNAI1, GNAI2, GNAQ, GSTM2, GSTP1, HIBCH, HINT1, HPCA, HSDL2, HSPB1, IDH3B, IGSF8, IMMT, INF2, IPO5, IPO7, KIF5C, KLC1, LASP1, LETM1, LGI1, LMNB2, MAP1A, MAP1B, MAP2, MAP6, MBP, MFN2, MTCH1, MTCH2, MYH14, NCAM1, NCDN, NFASC, NLGN2, NPTN, NSF, OGDHL, OXR1, PADI2, PAK1, PARK7, PCCA, PCDH1, PCSK1, PDE1B, PDXK, PGM1, PLCB1, PLD3, PLEC, PPIB, PRDX1, PRDX5, PRDX6, PYGB, RAB10, RAB14, RAB1B, RAB2A, RAB3A, RAB3C, RAB4B, RAB7A, RALA, RAP2A, REEP5, RHOA, RIMS3, ROCK2, RTN1, RTN4, S100B, SCG2, SFXN1, SFXN5, SGTA, SIRT2, SKP1, SV2B, SV2C, SYN1, SYT2, TACC1, TBCB, TLN2, TMOD1, TPM3, TTYH1, UBA1, UBE2N, UCHL1, USO1, VAT1, VDAC1, VDAC2, VDAC3, VPS35, WASF1, XPO1

Column: 13041_2014_83_MOESM9_ESM.xlsx-GLOBUS_PALLIDUS-Unnamed_2
Genes (57): AGAP3, AP2S1, APOD, APOO, ARL8A, ARPC5, ARRB1, ATP5MG, BCAS1, CADM1, CBR3, CMC1, CNDP2, DCTN4, DNM1L, EPS15, ETFB, FYN, GANAB, GIT2, GNA11, GSTM2, ICAM5, INF2, LAMP2, LASP1, LRP1, MAGI3, MFN2, MYH10, NDEL1, PCCA, PCDH1, PGM2, PPIL1, PRRT2, PTPRD, QKI, RAP1B, RIC8A, SFXN5, SIRT2, SKIC3, SNX4, SRPK2, SRR, STK39, TMED9, TMOD1, TMOD2, TPM2, TRIM3, TTC7B, TWF1, USO1, WFS1, XPO1

Column: 13041_2014_83_MOESM9_ESM.xlsx-GLOBUS_PALLIDUS-Unnamed_3
Genes (44): ACTN2, ALDOC, ARF1, ATCAY, BSN, CAPZB, CDC42, CLIP1, CLIP2, COASY, COPG1, CRKL, CUL5, CYB5B, DBNL, DCTN3, DLG2, DSG1, EEA1, EFHD2, ENPP6, FABP7, FIS1, GIPC1, GNA13, HIP1R, KLC2, LIN7A, MAP1A, MECR, MYEF2, NF1, NPTN, NRCAM, PEX14, PLCD3, REEP5, RYR2, SCAI, TSC2, USP9X, VGF, VPS35, WDR7

Column: 13041_2014_83_MOESM9_ESM.xlsx-GLOBUS_PALLIDUS-Unnamed_4
Genes (161): ABR, ACAD8, ACTN4, ACYP2, ADCY5, AHSA1, AIFM1, ALDH2, ALDOA, AMPH, ANK2, ANXA2, ANXA5, ANXA6, AP1B1, AP2A1, AP2A2, AP3D1, APBA1, APOE, ARF4, ATP5ME, ATP5PD, BASP1, BCR, BIN1, BLVRB, C1QBP, CADM4, CALB2, CALR, CBR1, CD47, CDK5, CISD1, CKAP5, CNTN1, COTL1, CPNE5, CRYM, DCLK1, DPP6, EHD3, ERC2, EXOC7, FKBP4, FN3K, G6PD, GFAP, GNAI1, GNAI2, GNAQ, GPX4, GSTP1, HIBCH, HINT1, HPCA, HSDL2, HSPB1, IDH3B, IGSF8, IMMT, IPO5, IPO7, KIF5C, KTN1, LETM1, LGI1, LGI3, LMNB2, MAP1B, MAP2, MAP4, MAP6, MBP, MINK1, MTCH1, MTCH2, MVP, MYH14, MYO1D, NCAM1, NCAN, NCDN, NEDD8, NEGR1, NPTX1, OGDHL, OXR1, PACS1, PADI2, PAK1, PALM, PARK7, PCSK1, PDE1B, PDIA3, PDXK, PGM1, PHB2, PLCB1, PLD3, PLEC, PPIB, PRDX1, PRDX5, PRDX6, PRKRA, PYGB, RAB10, RAB14, RAB18, RAB1B, RAB21, RAB2A, RAB3A, RAB3C, RAB4B, RAB6B, RAB7A, RALA, RAP2A, RGS7, RHOA, ROCK2, RTN1, RTN3, RTN4, RUFY3, S100B, SCG2, SCN2A, SFXN1, SGIP1, SGTA, SKP1, SLK, SNTA1, SV2B, SV2C, SYN1, SYT2, TACC1, TBCB, TBCD, TLN2, TNPO1, TPM1, TPM4, TPP1, TTYH1, UBA1, UBE2N, UCHL1, VAPA, VAT1, VDAC1, VDAC2, VDAC3, VPS4A, WASF1

Column: 13041_2014_83_MOESM6_ESM.xlsx-Proteins-Supp_Table_6_Basal_ganglia_protein-coding_genes_detected_in_CSF
Genes (549): A2M, ABAT, ACAN, ACO2, ACOT9, ACSL6, ACTA1, ACTA2, ACTN1, ACTR2, ACYP2, ADAM23, ADD1, ADD2, AGRN, AHCY, AHSA1, AK1, AK2, AKR1A1, AKR1B1, ALB, ALCAM, ALDH1A1, ALDH4A1, ALDH5A1, ALDOA, ALDOC, ANK2, ANKS1B, ANXA1, ANXA5, ANXA6, AP1B1, AP2A1, AP2A2, AP3D1, APMAP, APOA1, APOA2, APOD, APOE, APP, AQP1, ARF1, ATP1A1, ATP1A2, ATP1A3, ATP1B2, ATP2B1, ATP5F1A, ATP5F1B, ATP5F1D, ATP6V0A1, ATP6V1A, ATP6V1B2, ATP6V1F, AZGP1, BASP1, BCAN, BIN1, BLMH, BMERB1, BSG, C3, CA1, CA2, CACNA2D3, CACYBP, CADM1, CADM2, CADM3, CADM4, CALB1, CALB2, CALD1, CALM1, CALR, CALU, CAMK2B, CAMK2D, CANX, CAPG, CAPNS1, CAPZA1, CAT, CBR1, CBX3, CCDC136, CCT2, CD200, CD59, CD81, CD9, CD99L2, CDH2, CEP170B, CFL1, CFL2, CHL1, CIT, CKB, CLIC4, CLSTN1, CLTC, CLU, CNTN1, COL6A3, CORO1A, COTL1, COX7A2, CPE, CPNE6, CRABP1, CROCC, CRYM, CRYZ, CST3, CTSD, CUL4B, CUTA, CXADR, CYCS, CYRIB, DAG1, DARS1, DBN1, DCD, DDAH1, DDB1, DHX9, DIP2B, DKK3, DLST, DNAJA2, DNAJC5, DNM1, DPP10, DPP6, DPP7, DYNC1H1, DYNC1I2, DYNC1LI2, ECH1, EEF1A2, EEF1G, ENDOD1, ENO1, ENO2, ENOPH1, EPB41L2, EPHA4, EPHA6, EPRS1, ERMN, ERP44, ESD, ETF1, ETFA, FABP3, FABP5, FAH, FAM171A1, FAM177A1, FAM3C, FASN, FERMT2, FGA, FGB, FGG, FHL1, FKBP4, FLNA, FLOT1, FTL, FXYD6, GAA, GANAB, GAP43, GAPDH, GARS1, GC, GCDH, GDA, GDI1, GDI2, GET3, GFAP, GGCT, GGT7, GK, GLG1, GLO1, GLOD4, GLRX, GM2A, GMPPA, GNAI3, GNAO1, GNAS, GNB2, GOT1, GOT2, GPI, GPR158, GRB2, GSN, GSR, GSS, GSTM1, GSTM2, GSTP1, GYG1, H1-2, H2AX, H2BC13, H2BC15, HACD3, HAGH, HAPLN4, HBA1, HBA2, HBB, HBD, HBG1, HBG2, HCN2, HDHD2, HEPACAM, HIBADH, HK1, HNRNPA2B1, HNRNPDL, HNRNPH2, HNRNPK, HNRNPL, HP, HPRT1, HPX, HSP90AB1, HSPA1A, HSPA1B, HSPA2, HSPA4, HSPA5, HSPA8, HSPD1, HSPE1, HSPG2, HSPH1, HYOU1, ICAM5, IDH1, IGSF8, IMPA1, IPO7, ISOC2, KCTD12, KCTD21, KHSRP, KIF3B, KIF5C, KRT1, KRT10, KRT14, KRT16, KRT17, KRT2, KRT4, KRT5, KRT9, L1CAM, LAMA5, LAMB2, LAMC1, LAMP2, LAP3, LCP1, LDHA, LDHB, LGALS1, LGI1, LGI3, LHPP, LMNB2, LONP1, LRP1, LRRC47, LRRFIP2, LSAMP, LTA4H, LUZP1, LYPLA1, MAP1A, MAP6, MAPT, MATR3, MBP, MCCC1, MCCC2, MDH1, ME1, MIF, MOG, MPP2, MSN, MTPN, MYDGF, MYH11, MYH9, MYL6, MYLK, NCAM1, NCAN, NDRG2, NDRG3, NDRG4, NDUFV1, NECTIN1, NEDD8, NEFH, NEGR1, NFASC, NHERF1, NLGN2, NME1, NPEPPS, NPM1, NPTN, NPTX1, NQO2, NRCAM, NRGN, NRXN1, NRXN3, NSF, NTM, NTRK2, NUDC, NUDCD1, NUDT5, NUTF2, OGDH, OGT, OLA1, OLFM1, OPCML, OPTN, ORM1, ORM2, OTUB1, OXR1, P4HB, PACSIN1, PAFAH1B2, PAK1, PARK7, PBXIP1, PCDH1, PCDH7, PCMT1, PCP4, PCSK1N, PCYT2, PDCD6IP, PDE12, PDIA3, PDIA4, PDIA6, PDXK, PEBP1, PEDS1, PEPD, PFKM, PFN1, PFN2, PGD, PGK1, PGLS, PGM1, PGM2, PGRMC1, PHB1, PITHD1, PITPNC1, PKM, PLAA, PLD3, PLEC, PLIN3, PLP1, PLS3, PLXNA1, PLXNA4, PLXND1, PMVK, PPFIA2, PPIB, PPM1E, PPP1R12A, PPP1R1B, PPP1R7, PPP2R1A, PPP3CA, PPP3R1, PRCP, PRDX1, PRDX2, PRDX3, PRDX6, PREP, PRKAR1A, PRKCSH, PRKDC, PRRT2, PSMA6, PSMB6, PSMC3, PSME1, PTGR1, PTPA, PTPN23, PTPRZ1, PYGL, QDPR, RAB1A, RAB4B, RABL6, RANBP6, RAP1B, RCN1, RCN2, RHOA, RHOC, RIDA, RIMBP2, RIMS3, RMDN3, RPH3A, RPL12, RPL7A, RPS10, RPS14, RPS7, RTN1, RTN3, RTN4, RYR2, S100A8, S100B, SAR1A, SARS2, SCG2, SCRN1, SELENBP1, SEPTIN7, SERPINA1, SERPINA3, SERPINB6, SERPING1, SEZ6L2, SH3BGRL, SH3GL1, SKIC3, SKP1, SLC12A5, SLC1A2, SLC24A2, SLC25A4, SLC4A4, SLC8A1, SLC8A2, SNAP25, SNCG, SNPH, SNX3, SOD1, SPARCL1, SPON1, SPTAN1, SPTB, SPTBN1, SPTBN4, ST13, STMN1, STX1B, STX7, STXBP1, SUCLA2, SUCLG2, SUMO3, SV2A, SYN1, SYNE1, SYT1, SYT7, TAGLN, TAGLN2, TAGLN3, TALDO1, TBCA, THY1, TKT, TLN1, TMED9, TOLLIP, TOM1, TOMM22, TPD52, TPD52L2, TPI1, TPM2, TPM3, TPPP3, TPT1, TTR, TUBA1A, TUBA4A, TUBA8, TUBB, TUBB2A, TUBB2B, TUBB4A, TWF2, TXN, TXNDC17, TXNRD1, UBA1, UBA52, UBE2L3, UBE2V1, UBE2V2, UCHL1, UQCRC1, USP5, UTRN, VAMP2, VAPA, VCAN, VCL, VCP, VIM, WBP2, YWHAB, YWHAE, YWHAG, YWHAH, YWHAQ, YWHAZ

Column: 13041_2014_Article_83.pdf-3-Markers
Genes (28): AHCYL1, ALDH1L1, ALDOC, ATP1A2, BCAS1, CNP, ENPP6, GDA, GFAP, GLUL, HAPLN1, HSPA2, MAP1B, MAP2, MBP, MOG, NRCAM, NRXN1, PGM2L1, PLCXD3, PLP1, PPP1R14A, SCG2, SLC12A5, SLC1A2, SLC4A4, SNAP25, TMT1A

Column: 13041_2014_83_MOESM14_ESM.xls-UbiquitousAcrossBrain-Unnamed_0
Genes (1627): AASDHPPT, ABCC5, ABHD14A, ABHD17A, ABHD17C, ABHD6, ABI1, ABI2, ABR, ACAD9, ACADVL, ACBD5, ACBD6, ACO2, ACOT1, ACOT13, ACOT2, ACTB, ACTR10, ACTR2, ACVR2B, ACYP1, ACYP2, ADAR, ADGRB1, ADGRL1, AGPAT1, AHCY, AIG1, AKAP1, AKAP11, AKIP1, AKR7A2, AKT2, AKT3, ALDH2, ALDOA, AMD1, AMZ2, ANAPC5, ANGEL2, ANK3, ANKK1, ANKRD17, ANKRD35, ANTKMT, AP3D1, AP3S1, APC2, APEH, APLP2, APMAP, APOO, APP, APPL1, APRT, ARF4, ARFGAP1, ARHGAP1, ARHGEF4, ARIH2, ARL2BP, ARL3, ARL6IP1, ARL6IP4, ARL6IP5, ARL8A, ARL8B, ARLN, ARMCX1, ARPC2, ARPC3, ARPC5, ARPC5L, ARTN, ASH1L, ASIC1, ASNS, ASNSD1, ASPNAT, ASPSCR1, ASRGL1, ATAD1, ATF4, ATL1, ATP1B1, ATP1B3, ATP5F1C, ATP5F1D, ATP5F1E, ATP5IF1, ATP5MC2, ATP5MC3, ATP5ME, ATP5MF, ATP5MG, ATP5MJ, ATP5MK, ATP5PB, ATP5PD, ATP5PO, ATP6AP1, ATP6AP2, ATP6V0A1, ATP6V0B, ATP6V0C, ATP6V1A, ATP6V1D, ATP6V1F, ATP6V1G1, ATP9A, ATPAF1, ATRX, ATXN10, ATXN2, ATXN2L, B4GALT2, BAALC, BAG1, BBC3, BBS2, BCAP29, BCKDHA, BCL2L2, BEX3, BEX4, BICRAL, BLOC1S1, BLTP1, BLVRA, BNIP3, BNIP3L, BOLA3, BORCS6, BRD10, BRD2, BRD3OS, BRD7, BRI3, BRI3BP, BRK1, BSDC1, BSG, BTBD1, BTBD10, BTF3, BTN2A1, C11orf58, C12orf57, C19orf12, C19orf53, C1QBP, C1QTNF4, C1orf122, C1orf52, C2CD2L, C2CD5, C3orf18, C5orf24, C6orf62, C8orf82, C9orf78, CAB39, CABIN1, CACYBP, CADM1, CALM2, CALR, CAMLG, CAMSAP2, CAP1, CAPN2, CAPZA1, CARD19, CARM1, CARS2, CASC3, CASKIN1, CBS, CBX1, CBX3, CBX7, CCDC12, CCDC24, CCDC28A, CCDC34, CCDC6, CCDC86, CCDC88A, CCDC91, CCDC92, CCNDBP1, CCNH, CCNI, CCNQ, CCSAP, CCT2, CCT3, CCT4, CCT5, CCT6A, CCT7, CCT8, CCZ1B, CD59, CD63, CD7, CD99L2, CDC42BPB, CDC42EP5, CDH22, CDK11A, CDKL2, CDKN1B, CEBPD, CEMP1, CEND1, CENPC, CEP170B, CEP20, CEP97, CERT1, CES2, CFAP298, CFAP36, CGGBP1, CHCHD10, CHCHD2, CHD8, CHKA, CHMP2A, CHMP4A, CHMP4B, CHMP5, CHPF2, CHURC1, CIAO1, CIAO2B, CIPC, CIRSR, CISD1, CISD2, CKB, CLCN4, CLEC2D, CLIP3, CLNS1A, CLPP, CLPX, CLSTN1, CLTC, CMAS, CMC2, CMTM4, CNBP, CNIH1, CNOT2, CNPY2, CNST, COA3, COA4, COA5, COMMD3, COMMD5, COMMD6, COPB2, COPRS, COPS2, COPS3, COPS5, COPS6, COPZ1, COX14, COX16, COX17, COX20, COX4I1, COX5B, COX6A1, COX6B1, COX6C, COX7A2, COX7A2L, COX7B, COX7C, COX8A, CPE, CPEB4, CPT1C, CRBN, CRIPT, CRTC1, CRYL1, CSDE1, CSNK1D, CSNK1G2, CSNK2A1, CSNK2B, CSTB, CTCFL, CTDSP2, CTNNBIP1, CTNND2, CTSA, CTSF, CUL9, CUTA, CWC15, CXXC5, CYCS, CYFIP2, CYP51A1, CYSTM1, CYTH1, DACT3, DAD1, DAP3, DARS1, DBI, DCTN1, DCTN2, DCXR, DDB1, DDT, DDX1, DDX17, DDX47, DDX5, DECR1, DEK, DEMA1, DENND10, DEXI, DGCR2, DHFR, DIAPH1, DICER1, DKK3, DLD, DLGAP3, DLGAP4, DMAC1, DMAC2, DMAP1, DNAJA1, DNAJA4, DNAJB2, DNAJB5, DNAJC10, DNAJC15, DNLZ, DNM3, DPP8, DPY30, DPYSL2, DPYSL4, DRAP1, DST, DSTN, DTD1, DUSP26, DUT, DUX4, DVL1, DYNC1H1, DYNC1LI2, DYNLL1, DYNLL2, DYNLRB1, EBF4, EBNA1BP2, EBP, ECHS1, ECI1, EDEM3, EDF1, EEF1B2, EEF1D, EEF1G, EEIG1, EFCAB14, EFTUD2, EHBP1, EID1, EIF1, EIF1AX, EIF1B, EIF2AK2, EIF3A, EIF3B, EIF3C, EIF3D, EIF3E, EIF3H, EIF3J, EIF3K, EIF3L, EIF3M, EIF4A2, EIF4EBP2, EIF4G2, EIF4G3, EIF4H, EIF5, EIF6, EIPR1, ELAC2, ELAVL1, ELOB, ELOC, EMC2, EMC3, EMC7, EMG1, ENAH, ENO1, ENSA, ENY2, EPB41L1, EPN2, ERH, ESD, ETFB, EVL, EXOC1, EXOC3L2, EXOC7, EXTL3, F8A1, FADS1, FAHD2B, FAM120C, FAM156A, FAM162A, FAM169A, FAM171A1, FAM177A1, FAM204A, FAM229B, FAM89B, FARSB, FASTK, FAU, FBL, FBRS, FBXL15, FBXO2, FBXO21, FBXO25, FBXW11, FDPS, FDX2, FGFR1OP2, FIBP, FKBP2, FKBP3, FKBP9, FLOT1, FNDC3A, FOCAD, FOXN3, FOXQ1, FRG1, FRRS1L, FRY, FTH1, FTO, FTSJ3, FUNDC1, FUS, G3BP1, GAA, GABARAP, GABARAPL2, GADD45GIP1, GALNT11, GAPDH, GAS2L1, GATD3, GBF1, GCSH, GDAP1, GDF1, GDI1, GGT6, GLG1, GLRX3, GLRX5, GMPR2, GNAS, GNB1, GNG10, GNL3L, GNPTG, GOLGA2, GOLM2, GPATCH11, GPC1, GPI, GPRASP1, GPX1, GPX4, GRB10, GRB2, GRIN1, GRPEL1, GSK3A, GSTO1, GSTP1, GTF2H5, GTF2I, GTF3A, GTF3C6, GTPBP6, GUK1, H1-10, H1-2, H1-4, H2AC25, H2AJ, H2AZ2, H2BC13, H3-3A, H3-3B, H3-4, H3C13, H4C1, H4C11, H4C12, H4C13, H4C15, H4C2, H4C3, H4C4, H4C5, H4C8, H4C9, HACD3, HADH, HARS1, HAX1, HBS1L, HCFC1R1, HDAC2, HDAC5, HDGFL3, HDHD2, HEBP1, HECA, HECTD1, HECTD4, HERC1, HEXIM1, HIC2, HIGD1A, HIPK1, HLA-G, HLTF, HMBOX1, HMGB1, HMGN2, HMOX2, HNRNPA3, HNRNPC, HNRNPCL1, HNRNPD, HNRNPDL, HNRNPH1, HNRNPH2, HNRNPH3, HNRNPK, HNRNPM, HOOK3, HP1BP3, HPF1, HPS6, HS6ST1, HSBP1, HSD17B12, HSF1, HSP90AA1, HSP90AB1, HSP90B1, HSPA4, HSPB1, HSPBP1, HSPE1, HSPH1, HTATSF1, HYPK, IAH1, ID2, IDS, IFI27L1, IFI27L2, IFIT1, IFT172, IK, IL17D, IL6ST, ILRUN, IMMT, IMP3, ING2, INPP5K, INSYN1, INTS10, IPO5, IRS2, ITPK1, JAK1, JMJD7, JOSD1, JTB, KAT2A, KATNAL1, KBTBD11, KCMF1, KCTD14, KDM4B, KGD4, KHSRP, KIAA0513, KIAA1143, KIAA1191, KIF21A, KIF2A, KIF5C, KLF13, KLHDC2, KLHL21, KLHL9, KMT2E, KPNA2, KPNA4, KPNB1, KRABD3, KRAS, KRT10, KRTCAP2, KTN1, KXD1, LAGE3, LAMP1, LAMTOR4, LAMTOR5, LAPTM4A, LARP1, LARP6, LARS1, LBX1, LCE5A, LCMT1, LDHB, LDOC1, LGALSL, LHFPL4, LIMCH1, LIN7B, LINGO1, LMBRD1, LONP1, LONRF2, LPGAT1, LPIN1, LRFN3, LRP3, LRRC8A, LSM12, LSM3, LSM4, LSM7, LTA4H, LUC7L, LY6H, LYSMD2, LZIC, LZTS2, MACF1, MACIR, MACROH2A1, MAEA, MAFG, MAGEE1, MAGEF1, MAGEH1, MAN2A2, MANF, MAP1LC3B, MAP3K3, MAP6, MAP7D1, MAPK11, MAPK1IP1L, MAPK9, MAPKBP1, MAPRE2, MARF1, MARK3, MAT2A, MAT2B, MATR3, MBNL1, MBNL2, MCF2L, MCFD2, MCL1, MCRIP2, MCUR1, MDH2, MEA1, MEAF6, MED10, MED4, MEGF8, MESD, METAP2, METTL26, MFF, MFN2, MGAT3, MGAT4A, MGRN1, MGST3, MICALL2, MICOS10, MICOS13, MICU2, MICU3, MIEN1, MIF, MLEC, MNT, MOCS2, MOGS, MPC2, MPP1, MRAS, MRFAP1L1, MRNIP, MRPL1, MRPL14, MRPL16, MRPL18, MRPL19, MRPL20, MRPL21, MRPL27, MRPL32, MRPL33, MRPL34, MRPL35, MRPL38, MRPL41, MRPL43, MRPL45, MRPL47, MRPL51, MRPL52, MRPL53, MRPL55, MRPL57, MRPL58, MRPL9, MRPS10, MRPS12, MRPS17, MRPS18B, MRPS18C, MRPS2, MRPS21, MRPS24, MRPS26, MRPS28, MRPS34, MRPS35, MRPS6, MRPS9, MSRB2, MT3, MTA1, MTCL3, MTLN, MTMR4, MXRA7, MYCBP2, MYDGF, MYG1, MYL6, MYL6B, MYO1C, MYO5A, MYO9A, MZT2B, N4BP2L2, NAA35, NAA38, NACA, NACA2, NAE1, NALF1, NAP1L3, NAPG, NARS1, NBPF10, NBPF15, NBPF20, NCKAP1, NCLN, NCOA4, NCOR1, NCOR2, NCSTN, NDRG4, NDUFA1, NDUFA12, NDUFA13, NDUFA2, NDUFA3, NDUFA5, NDUFA6, NDUFA7, NDUFA8, NDUFAF2, NDUFAF3, NDUFAF8, NDUFB1, NDUFB10, NDUFB11, NDUFB2, NDUFB3, NDUFB4, NDUFB6, NDUFB7, NDUFB8, NDUFB9, NDUFC1, NDUFC2, NDUFS1, NDUFS3, NDUFS4, NDUFS5, NDUFS6, NDUFS7, NDUFS8, NDUFV1, NDUFV2, NDUFV3, NELFE, NEMF, NF1, NFKBIA, NGRN, NHP2, NICN1, NICOL1, NKIRAS1, NME1, NME2, NME3, NMT1, NOL3, NOL7, NOP10, NOP53, NOP58, NPDC1, NPM1, NR1H3, NR3C1, NRBP2, NRDC, NRXN2, NSD3, NT5C3B, NUCLEOLIN, NUDC, NUDT3, NUP62, OAZ1, OAZ2, OCIAD1, OGA, OGDHL, OLA1, OPTN, ORMDL3, OS9, OSBPL1A, OSBPL6, OSBPL8, OSTF1, OTUD5, OVCA2, P4HB, P4HTM, PABPC1, PABPN1, PACS2, PAICS, PAIP2, PARD6G, PARK7, PARP1, PBX1, PC, PCBP1, PCDH9, PCDHGA8, PCNP, PCSK1N, PDCD5, PDCD6, PDCD7, PDCL3, PDHA1, PDHB, PDIA3, PDXK, PDZD11, PDZD7, PEBP1, PELI3, PEX14, PFDN1, PFDN2, PFDN5, PFDN6, PFKM, PFKP, PGAM1, PGRMC2, PHACTR3, PHB2, PHC2, PHETA2, PHIP, PHPT1, PHRF1, PIGT, PIGY, PIK3R1, PIM3, PIN4, PIP4K2B, PIP4P2, PITPNB, PJA1, PJA2, PKM, PLEKHA1, PLEKHA6, PLEKHJ1, PLEKHO1, PLPP7, PMPCB, PMVK, PNKD, PNMA1, PNPLA8, PNRC1, POLDIP2, POLR2F, POLR2G, POLR2I, POLR2L, POMGNT2, POMP, POMT1, POP7, PORCN, PPA1, PPDPF, PPIA, PPIAL4A, PPIAL4G, PPIF, PPIG, PPM1K, PPP1CC, PPP1R16A, PPP1R35, PPP1R7, PPP1R9A, PPP2CA, PPP2CB, PPP2R2B, PPP2R2C, PPP2R5B, PPP2R5D, PPP2R5E, PPT1, PRAF2, PRCP, PRDX1, PRDX2, PRDX6, PRELID1, PRKACB, PRKCZ, PRPF40A, PRRC2B, PRRC2C, PRRT3, PRXL2A, PSAP, PSIP1, PSMA3, PSMA4, PSMA6, PSMA7, PSMB1, PSMB10, PSMB4, PSMB6, PSMB7, PSMC6, PSMD1, PSMD14, PSMD3, PSMD4, PSMD7, PSMD8, PSME2, PSPC1, PSPH, PTAR1, PTDSS1, PTDSS2, PTGR3, PTMS, PTN, PTOV1, PTP4A1, PTPRD, PTPRE, PTPRF, PTRH2, PTS, PUF60, PUM1, PURA, PURB, PWP1, PYCR2, PYGB, QSOX1, RAB10, RAB11B, RAB11FIP2, RAB11FIP4, RAB1B, RAB2A, RAB35, RAB3GAP2, RAB6A, RAB6C, RAB7A, RAB9B, RABAC1, RABL2A, RABL6, RAC1, RACK1, RAD21, RALGAPA1, RALGDS, RAMP1, RAN, RANBP1, RANBP3, RAP1B, RAPGEF2, RARS1, RASAL2, RASGEF1A, RAX2, RBBP7, RBIS, RBM25, RBM5, RBPJ, RBX1, REEP2, REEP5, REPIN1, REPS1, REPS2, RETREG2, REX1BD, RFC1, RFX7, RGL1, RGPD5, RGPD6, RGS11, RHEB, RHOA, RHOG, RHOT1, RIC8A, RIPOR1, RMDN3, RNASEH2C, RNASEK, RNF10, RNF11, RNF126, RNF167, RNF181, RNF187, RNF208, RNF220, RNH1, RNPC3, RNPS1, RO60, ROMO1, RPAIN, RPL10, RPL10A, RPL10L, RPL11, RPL12, RPL13, RPL13A, RPL14, RPL15, RPL17, RPL18, RPL18A, RPL19, RPL21, RPL22L1, RPL23, RPL23A, RPL24, RPL26, RPL26L1, RPL27, RPL27A, RPL28, RPL29, RPL3, RPL30, RPL31, RPL32, RPL34, RPL35, RPL35A, RPL36, RPL36A, RPL36AL, RPL37, RPL38, RPL39, RPL4, RPL5, RPL6, RPL7, RPL7A, RPL8, RPL9, RPLP0, RPLP1, RPLP2, RPN1, RPP21, RPS10, RPS11, RPS12, RPS13, RPS14, RPS15, RPS15A, RPS16, RPS17, RPS18, RPS19, RPS19BP1, RPS2, RPS20, RPS21, RPS23, RPS24, RPS25, RPS26, RPS27A, RPS27L, RPS28, RPS3, RPS3A, RPS4X, RPS4Y1, RPS6, RPS7, RPS8, RPSA, RRAGA, RRP36, RSRC2, RSRP1, RTCB, RTF2, RTL4, RTL6, RTL8A, RTL8C, RTN3, RTN4, RTRAF, RUFY2, RWDD1, RXRA, SAE1, SAP18, SAR1A, SARAF, SARNP, SAT1, SAT2, SCAMP5, SCCPDH, SCFD1, SCG3, SCHIP1, SCLT1, SCNM1, SCYL1, SDF2L1, SDF4, SEC11C, SEC13, SEC61B, SECISBP2, SELENOH, SELENOK, SELENOM, SELENOW, SEMA4C, SENP5, SEPTIN12, SEPTIN7, SEPTIN9, SERF1B, SERF2, SERGEF, SERINC1, SERP2, SETD2, SETDB2, SF3B2, SF3B5, SGIP1, SGSM3, SGTA, SH3BGRL, SH3BGRL3, SH3GL1, SHFL, SHISA4, SIDT2, SIK1, SIN3B, SIRPA, SIVA1, SKP1, SLC12A5, SLC12A9, SLC18B1, SLC25A12, SLC25A14, SLC25A28, SLC25A29, SLC25A3, SLC25A36, SLC25A6, SLC27A5, SLC2A4RG, SLC2A8, SLC35E4, SLC38A1, SLC38A2, SLC39A13, SLC3A2, SLC41A3, SLC48A1, SLC66A2, SLC9A6, SLIRP, SMARCA2, SMARCC2, SMARCD3, SMDT1, SMIM12, SMIM14, SMIM29, SMN1, SMPD4, SNAP47, SNAPC2, SNAPC4, SND1, SNF8, SNRNP48, SNRPB, SNRPC, SNRPD1, SNRPD2, SNRPD3, SNRPE, SNRPF, SNRPN, SNU13, SNUPN, SNURF, SNX21, SNX3, SNX30, SOBP, SOD1, SOD2, SORL1, SOX4, SPACA9, SPAG16, SPCS1, SPCS2, SPG7, SPHK2, SPIN1, SPOCK2, SPOP, SPTAN1, SPTBN1, SRI, SRP14, SRP72, SRPRA, SRRM2, SRSF11, SRSF3, SRSF4, SRSF5, SRSF7, SS18L2, SSB, SSBP1, SSBP2, SSR2, SSR4, SSRP1, SSU72, ST3GAL5, STARD3NL, STARD7, STAU2, STK40, STOML1, STOX2, STRBP, STUB1, STX12, STX6, STX8, SUB1, SUGP2, SUGT1, SULT1A2, SUMO2, SUPT4H1, SYNCRIP, SYNDIG1, TAB2, TADA2A, TADA3, TAF6, TAF7, TAFA5, TALDO1, TAOK1, TAX1BP1, TBC1D10B, TBC1D13, TBCA, TCEAL2, TCEAL3, TCEAL4, TCEAL5, TCEAL6, TCEAL7, TCERG1, TCF25, TDP2, TECPR2, TECR, TERF2IP, TESK1, TFPT, TGOLN2, THOC2, THOC7, THOP1, THRA, TIMM13, TIMM8B, TIMM9, TIMMDC1, TKT, TLE1, TLN2, TM2D3, TM7SF2, TMA7, TMBIM6, TMED2, TMEM106B, TMEM106C, TMEM115, TMEM121, TMEM126A, TMEM126B, TMEM127, TMEM132A, TMEM141, TMEM147, TMEM14A, TMEM14B, TMEM14C, TMEM158, TMEM160, TMEM184B, TMEM208, TMEM230, TMEM245, TMEM248, TMEM25, TMEM256, TMEM258, TMEM259, TMEM42, TMEM50A, TMEM59, TMEM63C, TMEM87A, TMEM9B, TMOD2, TNFAIP1, TNFSF12, TNRC6C, TOM1L2, TOMM6, TOMM7, TOP2B, TPD52, TPM1, TPM3, TPR, TPRG1L, TPT1, TRAPPC5, TRIM2, TRIM24, TRIM33, TRIM41, TRIM44, TRIO, TRIR, TRMT112, TRMT5, TSC22D1, TSLIG1, TSLIG2, TSPAN3, TSPAN5, TSPYL1, TSPYL2, TSPYL4, TSPYL5, TTBK1, TTC1, TTC7B, TUBG1, TUFM, TUG1, TUSC2, TXN, TXNDC15, TXNL1, TXNL4A, U2AF1, U2SURP, UBA52, UBALD2, UBB, UBC, UBE2B, UBE2E3, UBE2F, UBE2G2, UBE2L3, UBE2O, UBE2R2, UBE2V1, UBE2V2, UBE2Z, UBE4A, UBE4B, UBL3, UBL5, UBQLN2, UBXN1, UBXN6, ULK1, ULK2, ULK3, UPF1, UQCC2, UQCC3, UQCR10, UQCR11, UQCRB, UQCRC2, UQCRQ, UROD, USB1, USP11, USP14, USP33, USP35, USP39, USP4, USP42, VAMP2, VASH1, VCP, VDAC2, VEGFB, VGF, VMA22, VPS28, VPS35, VPS36, VPS4A, VTI1B, WAC, WASHC1, WBP1, WBP11, WDR45B, WDR47, WDR6, WDR7, WDR83OS, WHAMM, WIPF2, WIPI2, WSB2, WWC3, XRCC6, XYLT2, YAF2, YIF1A, YJU2B, YTHDF1, YTHDF2, YWHAB, YWHAE, YWHAQ, YWHAZ, ZBED1, ZBED5, ZBTB4, ZBTB45, ZBTB47, ZBTB7A, ZC2HC1A, ZC3H11A, ZC3H15, ZC3H6, ZCCHC17, ZCRB1, ZDHHC21, ZDHHC4, ZFAND5, ZFPM1, ZFYVE21, ZMAT2, ZMPSTE24, ZMYND11, ZNF100, ZNF106, ZNF148, ZNF24, ZNF253, ZNF254, ZNF257, ZNF302, ZNF429, ZNF430, ZNF444, ZNF462, ZNF467, ZNF492, ZNF525, ZNF592, ZNF609, ZNF626, ZNF629, ZNF638, ZNF66, ZNF664, ZNF675, ZNF681, ZNF706, ZNF714, ZNF738, ZNF91, ZNF92, ZNF98, ZNG1E, ZNG1F, ZNHIT1, ZNHIT3, ZRANB2, ZSCAN18, ZSWIM8
